Paper: PMC8914319
Gene lists read by software from the paper's tables and supplementary files (Rummagene). Names were converted to human gene symbols, whatever the organism studied; row order is not kept.

Column: Table_4.XLSX-Table_S4-Unnamed_7
Caption: and annotate them with known marker genes and differentially expressed genes (Figures 1E,F and **Supplementary Table 4**)  Click here for additional data file
Genes (2354): LRP1B COX6B1 FEZ1 RYR1 PID1 PPDPF NOL4 SNU13 KCNG3 USP25 HECTD2 TYW1 RELN NDUFB3 APBA2 TEAD1 ARHGEF10L SH3RF3 HECW2 RAC1 ARL6IP5 DYNLL1 FBXW7 TMEM126B DLD DYNLL2 SLC25A11 NEK10 TIAM2 TMOD3 FAR2 DRC11 ADGRA1 PPFIBP1 NEBL APLP2 RFTN1 TMEM130 SGK1 DUS4L-BCAP29 FAAH2 CNTN6 PTGR3 RAD9A ATP6AP1 VSTM2A PLEKHA2 LRRTM4 TIAM1 CAMKK2 PHF20 WLS DAPK1 MAP6 VAPA GRIA4 NDUFS2 SEZ6L2 ZNF804A TUBA4A TRAK2 ADCY8 PARP8 TPI1 KIAA1958 DOK5 RPL10 JUND ACAP3 FHIT ARF1 HSPA13 IL1RAPL1 ZNF438 TCEAL4 BEX4 SLC24A4 PDZD4 CACNB2 CAPZB PDE4B FOXP1 ATP8B4 TNFRSF25 PRICKLE2 TENM3 KLHL3 POLR2L DAB1 HTR7 NFE2L1 CLTB CNOT2 TSPAN5 PAMR1 HSPA5 HS3ST1 SGCZ CLIP3 CFAP54 HIVEP2 PCBP3 COPS8 NETO1 DCC SV2A DYRK1A CACHD1 HDAC8 CAMK2N1 SERPINI1 MYT1 HSP90B1 EXTL2 AKAP9 TTC7B KANSL1 RIPOR2 IMMT GPC4 SREBF2 DGKZ CFL2 TLE4 LY6H RASSF3 NIPAL3 SSB KLHL2 DOCK11 CLDND1 SYNGAP1 ERICH3 PRDX5 ATP6V1E1 LHX1 MGAT4C CASR TMEM14A KIAA1671 APBB2 SUCLA2 SUN2 SCG3 HNRNPLL NCOA7 PWWP2A ANKRD36 PHTF2 KIAA0232 CCDC146 MOBP SOX4 KDM4B CRB1 SH3BGRL3 PRPF19 IRAK1BP1 SRSF5 VDAC3 CLVS2 TRPS1 SYNE2 NDUFS5 RNF13 DOP1B MSRA ADCY1 PCDH7 POU2F2 MAP1A NXPH1 FGF14 NXPH2 PHACTR2 NMT2 DCTN3 BTBD9 ENDOD1 LRMDA FIGN PPARGC1A ST6GALNAC3 AOPEP PARM1 LMO7 NR3C2 COL4A4 CDC42 NOS1AP SLC9A9 BTF3 TRERF1 CDK17 SCARB2 ELF2 TMEM132C GRIN2C TAFA2 SDCBP SLC18A2 RASL10A PRKG2 EXOC4 PREX1 CCDC136 TRHDE ITGA4 CNDP1 ARHGEF11 ELMOD1 CPLX3 RAP2B CALR PDHB ZNF91 ITM2B FOXO1 GATA3 NSF BCHE CLASP2 CSMD1 RICTOR VPS35 SORL1 KCNJ6 YJEFN3 WSB1 COL19A1 CADM2 MIPEP DLG1 MINDY2 PBX3 SHISA9 GRIA3 KHDRBS2 SEC11C RNF130 PPM1E ABLIM3 ELAVL2 TTLL7 CHGB TMEM181 NCOA3 SEMA5A EVA1C TAGLN3 GALNTL6 CTXN1 HS3ST2 FIS1 PUM3 MAN1C1 INPP4B DNAJB6 RPL15 NELL1 SLC17A6 DYNLRB1 PTPN13 KCNK1 BLCAP CCDC88A HCN1 RASAL2 P2RX7 CEP85L SMAD9 RABGAP1L FAM20A AKAP13 PTPRG MYCBP2 ANKRD12 PHB1 KLHL5 MAPK10 RAB14 BPTF XYLT1 GPI MYO16 UNC13B PIP5K1B TAF7 DNER ADAMTS3 CCDC175 TMEM178A STON2 CDK5R1 CRYAB CHRM2 CNP THY1 AKIRIN1 SETBP1 GPM6B L3MBTL4 DDB1 SEMA3C ADAM22 CDHR3 SCFD2 BTBD3 ZNF385B SCAND1 GRIN2A CDIPT SYNDIG1 OCIAD1 NUCKS1 PSMC5 COL23A1 RAB27B LRRC49 PLPPR5 MTERF1 RGS16 CCBE1 PEBP1 TNRC6A NTNG2 CCT3 MACROD2 DENND4A SPOCK2 NEFH SGSM1 RNF187 DNM1 BAIAP2 COX7A2L SGCD ANK2 GRINA CHSY3 KIF26B RGS7 CYP46A1 SVIP PSMA4 HYDIN SIPA1L2 PRKAR1B MSMO1 TUBB4A ZBTB16 OXR1 CREG2 MED13L DDX24 PHF3 LMO3 SV2B TMEM144 PIP4K2A ROCK2 MTCL1 GAP43 GRIK4 SLC12A8 CD24 ZNF638 C1QBP RANBP17 RAB1A ADAM12 NDUFS7 HS6ST3 GRIK1 RTN1 STMN4 PRDX1 NDN TOX AFF1 ANKRD27 AFF3 JARID2 CYFIP1 NTRK2 SLC5A11 GLIS3 EDNRB RIN2 CERCAM UGT8 RRAGA NRXN3 TMEM120B KCNC2 CDH20 SULF1 SLC27A6 RBMS3 TSPAN3 TSPAN9 CCT4 PDGFC EEF1A2 ASAP1 ADARB2 LDHA ATAD2 PTN LAMP2 NKAIN3 KANK1 NEXN CYP27C1 PLPPR4 MTHFD1L FAM135B CALN1 GOT1 BDNF KCTD17 DACH1 TXNRD1 B4GALNT3 FLRT2 CACNB4 RNF220 THSD4 KCTD8 MAMDC2 RECK TENM1 LIN7A PLD5 HIP1 CACNA2D3 NRGN SYT6 LDHB RTN3 TMEM59 NOS1 CTNNA3 ADD1 KALRN CHCHD10 MXI1 TLK1 ALCAM FAM131A CSMD2 MLIP TMCC3 MPDZ NSMF MAP4K3 GFOD1 DMD UNC5A CADM1 FBXL2 SLC44A5 GRIP2 SNCB CLTA PHYHIP PKP4 PDE4DIP C1QL3 CYP2J2 CNTNAP5 GCNT1 MAP1B MARCHF1 CDH6 JPH1 ELP4 STRIP2 MICAL3 RREB1 EFNB2 SRSF9 ACTB GIPC1 CDH10 NHSL2 FAM107B PSMD3 SLC8A1 GRM4 TMEM260 SVEP1 SCD5 KIF1B SHOX2 LRRTM3 GPR158 SCN7A TMX4 SLIT3 CEP112 CDH12 PSMC1 ATP8A2 TUFM CASK DIO2 PLPPR1 CIT ADAMTS19 ADGRV1 FAM153A FAIM2 TOB2 TMEM230 PTMA SERF2 RBFOX1 COPS4 COL26A1 GPATCH2 SDK1 DLGAP4 GRM8 SERINC3 KCNIP4 TUBB4B RAN PDZRN3 TANC1 COL4A2 CLU PLCL2 PRKCA SLIT1 FKBP4 UNC79 SLC12A5 FOXN2 UNC5D NECAB1 HSBP1 NR2F2 MBP CSRNP3 MLLT3 PKNOX2 VCL FHOD3 CBX6 ANKRD6 CCDC85A PDZRN4 DPYSL2 PDE1C AUTS2 PLXNC1 SLC25A6 ENAH CTNNBL1 COL25A1 ESRRG PKM VWC2L PPFIA4 SRSF7 UCHL1 RSPO3 ALDH1A1 MAPRE3 OOEP RGS7BP STMN3 DTNA EHBP1 TXK TMEM132D SLC36A1 BEND7 PCDH11Y FKBP2 CDH8 OSBPL1A ADAM23 TAFA4 PTPRE TMEM59L GNA14 VGLL3 PLEKHH1 ARHGAP29 CLVS1 ATP6V1D FRMD3 SCN1A CRACD SYNE1 HNRNPK KCNAB1 BAALC IDH3A STRAP CNIH3 TMTC1 ENTREP2 GPM6A NRG2 PTPN3 GUCY1A1 GSTP1 TMSB10 HSPA8 NEFM APBB1 MOXD1 MPP7 FRMD4A WNK2 TNKS RAB18 DGKB KIAA1217 LCORL OLFM1 AMER2 FMN1 GAD2 ITM2C NRG1 MAGI1 HACD3 CAMKK1 ST18 NALF1 MED27 MLLT11 AHSA1 KLF12 GRAMD1B RAPGEF2 HSPD1 INPP5A PCDH19 MARCKSL1 TMEM178B PAG1 LUZP2 RTN4 FRAS1 DSE UBC HSPA4L SYNPR WWOX COLEC12 MICAL2 CECR2 SLC44A1 REEP2 SLC39A11 SUSD1 ANKRD18A EPS15L1 PPP2R1A CDC50A EEPD1 ARL1 YPEL3 GAS7 DNAJA1 STARD13 FDFT1 DNAH14 XRCC5 ZBTB18 MAP4 GLCCI1 MMP17 MEIS2 PRDX3 PTEN RAPGEF5 SLC35F4 MAP7D2 ADD3 DACH2 DYNC1LI1 CTNND1 PTBP2 JAKMIP1 ARHGAP18 DPY19L3 OPRM1 LMO4 SNX24 CRIM1 SNX10 LGI1 ADARB1 TRPM3 LRRC3B SLC12A2 SOD1 EIF1 STPG2 GRM1 LAMP5 SPTLC3 RIMS1 SNX3 NFIA AGAP2 DNAH7 CBLB SMPD3 RERE TMOD1 RAI14 NAP1L5 ANKRD44 FTL PTGES3 CNTNAP2 ZNF536 SMAD3 MAML3 G3BP2 MORF4L1 NR1D1 RANBP6 TMEM150C VDAC2 NDUFB11 RASGEF1C PGM2L1 IPO11 SUSD4 PCOLCE2 PPP2R2A CAPNS1 BCL11B PROX1 CARM1 NPM1 TCF12 SPP1 EPHA7 IGF1 ICA1 ATP6V1G1 UACA ENSA FSTL5 NAPB SCN3B CFAP299 CCT6A ANKFN1 SCG5 PRELID2 BEX3 GABRA2 ATP2B2 EBF1 NPAS2 FKBP8 TMA7 SSTR2 LINGO1 MGST3 FAT4 PAX6 KIF21A FNDC3A UQCRC1 TBCA RAP1GAP2 GABARAPL1 TBCB SEMA3E ENO2 PATJ LAMP1 FAT2 ADGRB1 C1orf122 KCNH1 SPCS2 SPECC1 ECH1 RNF182 IL12RB2 NDFIP2 CHGA MARCHF8 USP5 RABAC1 ARL17B SGK3 CCDC30 THSD7B DLGAP1 ENC1 PDE10A COX7A2 LRRC8B EPDR1 SRGAP2C AKAP8L CDON ERBB4 N4BP2L1 BCAS1 NMNAT2 HRH1 PNMA2 CYCS SH3BGRL2 GRID2 EIF4G2 GRIN2D APLP1 SLC35D4 HSPA12A ST8SIA5 PSMB1 CARMIL1 DNAH2 BEX2 SPCS1 CDH13 NBEA DGKD UBE2V2 ITGA9 GABRA4 ANKS1B ADCY2 TSPAN7 ERP29 HNRNPH2 KLHL13 AP1S2 KCNJ3 ENO1 NDRG1 RAB3IP COG1 RFC3 WBP2 COPS7A IDI1 CREB5 ATRNL1 STMN2 HYCC1 CACNA1G NRXN1 DPY19L2 SHISA7 PHF21A LRP12 ZNF831 AAMP GABARAPL2 SCOC PHOSPHO2-KLHL23 MYO9A RCAN2 MED12L PIN1 MEF2A PLEKHA5 QTMAN ANKRD28 C14orf132 HOPX NINL RAD23A BDP1 ADAM11 CSDE1 PLXNA4 RARS2 LEMD1 MZT2B COA3 SLC26A4 SYN2 RALGAPA2 PPP4R4 DYNLT3 DPF3 RBFOX3 TNIK ZEB1 PHACTR3 AMMECR1 ADGRG6 SIPA1L3 BIN1 CHCHD2 UPP2 FAM222B BAIAP3 CNKSR2 BSN TECR PELI1 DGKI SDHA FRY PTGDS SLC25A5 PLEKHA7 CMAS RALYL ACTR10 DSCAM TCEAL3 GDA STAG1 PPFIA2 PARK7 ALK LRFN2 CLDN11 ARID5B ARHGDIG RAB2A MEGF11 ANXA11 PLCL1 LAMB1 BMPER ABCA6 CLTC PPIB FOXP2 CNTNAP3B SERGEF MTUS2 RORA PLCE1 PAK5 ARHGAP24 NRP2 CHST15 SEZ6L CACNA1E SESTD1 B4GAT1 GAREM1 GRIK2 GOT2 STXBP5L TTC1 HCFC1R1 KIRREL3 BICDL1 QKI LARGE1 MLF2 SRGAP1 FNBP1 MCU ADAM10 GNAI1 BRINP3 FARSA ALDOA FOXO3 UQCRH PFDN2 FSTL4 YWHAB HIPK2 IGF1R RASA1 CFL1 NPL TOX3 JMJD1C OAZ2 ZBBX MARK2 PLXNA2 KIZ CFAP46 SLC26A11 R3HDM1 ELK1 FDPS ST13 AMD1 ARL8A EDIL3 LYPD6B LOC100996709 PRDM8 NAP1L4 CAMK2B DCX USP11 RASGRP1 NOVA1 NDUFB7 FRMD4B PTPRJ ARHGAP5 KLHL29 MCCC2 TRMT112 AKR1B1 TPGS2 MICU1 EEF1A1 ARID1B PLEKHG1 MROH1 TENM4 SRGAP2 KHDRBS3 PREX2 CFLAR IPCEF1 UBA52 WAC GPR149 TMEM165 ACHE VPS28 CLYBL MYH9 SFMBT2 LYPD6 JAZF1 RPH3A OSBPL10 HRH2 MAGED1 MAN2A1 ACTG1 FAM13A CDH22 NUMB GDI1 NAP1L3 VWA8 TIMP2 IDH3B CRTAM TMEM26 TUBA1B MRTFB PACSIN2 VAT1L DIXDC1 P3H2 DOK6 ARFGEF3 MCF2L2 UBXN6 PLP1 EDF1 TCP1 CCDC14 BICC1 SEZ6 VPS53 PCSK1N EPHA5 UNC13C CNTN3 SARAF MDH1 ATP6V0D1 CAP2 PITPNC1 ZFAND5 NDUFA8 ASTN2 EPB41L3 MEF2C ILDR2 TMEFF2 KCND2 SHTN1 KCNH3 SNRPN ABHD12B WNT3 PDE4D SLC38A2 RAMP1 EPHB1 CCT5 RIMS3 ATL1 PPM1L OTX2 DISP3 ADISSP NFASC NUP93 MAP3K1 SHISA8 SKI SLC35F3 PRMT8 EPHB2 ATP2B4 LSM4 FBN2 GAB1 S100A6 DYSF KIAA1549 ARHGAP21 PDE1A SNED1 TOMM20 TCF4 LY6E SHANK2 ZNF292 FOXG1 GRB14 TH KCNQ3 TMEM266 MDGA2 ARPP19 PPA2 ALS2 PRNP PER3 PGBD5 FBXO34 OMG ROBO1 HECW1 XRCC6 DYNC1H1 SH3GL2 KCNK9 ERLEC1 SHISA6 SPON1 ATP1A1 SUSD6 EXT1 RCN2 SIL1 NDUFA1 GBE1 SYNDIG1L MMD ABCA2 OAT GNG3 TSHZ1 PRPS1 ELOVL5 NKD1 COL4A3 SCRN1 STX3 ATP6V0B KIFAP3 ZDHHC14 CDK19 ITPR1 CAMK1D FAT3 CARD11 XKR6 ETFB ARF5 SYT4 UQCR10 CMTM8 SYT1 SGIP1 RTN4RL1 ANTXR1 RGS8 FKBP5 PPM1H GLRA3 BSG ABTB2 CDK18 ENPP2 CD59 CDK6 SVIL CNTN5 ZIC1 GLUL E2F3 SMCO2 MAGEH1 SLITRK4 MEIS1 SLC8A3 OSBPL6 CD81 CTSF PTPRK STEAP1B WDR7 ARHGEF33 MOB3B TBL1XR1 LDLRAD3 ARHGEF28 NAV3 CLCN4 CRYM PALMD PPP1R12A TUBB2B IGFBP3 VSTM2L ITPRID2 TCEA2 AFF2 BABAM2 PPP1R14C MAP4K4 DTNB RAP1GAP LSAMP TMEM164 FGGY ARMC2 KLHL23 FNIP2 CLIP1 RAB11A NAALADL2 SV2C FARP1 CA12 NSG1 TJP1 BCAP31 MAML2 FBXO32 TF ST8SIA6 VAT1 RGS4 ADGRL3 CPLX2 KCTD2 GALNT7 TMEM117 NAP1L2 B3GAT1 KIFC2 PAXIP1 ZFHX4 ATP6V1C1 THRB SOX14 CELF1 ACVR1C TIMM13 ABL2 CALB2 KCNH5 PSMA7 KIRREL1 TPT1 SLC22A23 SLC6A3 HNRNPA2B1 CCDC91 SYNJ2 ACSL3 CACNA1I NFIB TCF7L2 SLC13A3 GPC5 CAMK4 ROBO2 SLC35D1 RMND5A UQCRQ RHOT2 CCT8 MPPED2 MAPK1 PARD3 DGKG KITLG CTNNB1 RETREG1 DYNC1I1 TSPAN18 GNG7 KIAA0319 HECTD4 ANKRD7 ZNF521 NAPA JAKMIP2 NDUFB9 NMNAT3 MORF4L2 TMTC2 DPYD SSU72 TSHZ2 CCP110 TXN TMEM108 CACNA1A EID1 PPP1R16B VASH2 FAU VSNL1 ACVR1 MYL6 HSP90AA1 NR3C1 CD226 ARPP21 REEP3 EIF1B HLA-A EXOC6 FMNL2 PTPN1 TCF25 TMEM147 CPVL PDE9A VANGL1 GAS2 ZMAT4 MAPKAPK5 CRHR1 CYSTM1 ACOT7 GPRIN3 DNAJB9 ANXA6 NDUFA3 DIRAS1 HPCA PALM2AKAP2 COX7C NPAS3 LMO1 CSNK1G3 IQSEC2 NPSR1 DLG2 CPNE8 LDB2 PTPRM GPRC5B PREPL PTK2 PHACTR1 FAM78B GAPDH RBM20 BACH2 CCDC6 ZNF133 SELENOW UBB DPP6 BACH1 ACVR2A PCDH9 JKAMP ABLIM1 EPB41L4B RSL24D1 CCT2 SUMO3 BCL11A CYTH1 HSP90AB1 OPRD1 CSMD3 SASH1 TAX1BP1 WIPF3 CLPTM1 ROR1 CLSTN2 CHN1 NOL10 CHST9 DYNC1LI2 SERINC1 PSMA1 PSMB5 SORBS1 AK5 PITPNM2 CUX1 CAMLG GSTO1 TECPR2 RGS6 RERGL HOOK2 PDZD2 VWA5B2 SHROOM3 CYC1 GALNT18 DNM2 SLC48A1 CPE RUNDC3A SYN3 DSTN C12orf76 CCDC85B PCNX2 POLR2K ZNF385D IDS KCNIP1 LYST SLC35F1 MAP1LC3B TMEM196 JAG1 CDR2 HINT1 VCP MCTP1 TERF2IP FRMPD4 SLC4A10 PKP2 CHST8 CDH9 TSPAN15 HTR4 TAFA1 CLIC5 BNIP3 CTBP2 ZEB2 MAP3K5 TRIO ABCA9 MT3 CACNG3 UQCRC2 TRAK1 RSU1 CACNA1B GRIK3 ANKRD55 PCMT1 TGOLN2 EEF2 BRINP1 SLC20A2 CYB5R1 SHC3 CACYBP DLC1 RYR3 LGALS3BP PINK1 DSCAML1 SYNGR3 DCLK1 ANKRD30B CLTCL1 KIF3A DPYSL3 DOCK5 BEX1 PPFIBP2 PRUNE2 PLCH1 TOMM22 TMEM132B KIF1A EPHA3 FBN1 PLEKHB2 PTPN4 SLC2A12 NIN GULP1 ICAM5 ADRA1A KLHL1 B4GALT6 NDUFV1 FTH1 PPM1G NDFIP1 PLPPR2 KCNIP2 CHRM3 TRIM9 KCNQ2 KCNQ5 CPNE7 ARNT2 GRIA2 PSMB6 GREB1L TMEM50B ATP1A3 KCNK2 CPNE4 CALM1 SBK1 HSPA4 CAMK2D FGF13 ETV6 PRICKLE1 SANBR GLCE SLC26A3 HSPA9 ZBTB20 NPTX1 SLC22A17 PRKAR1A ELL2 RAB7A EYA4 NFIC KCNMA1 SAMD3 PRKG1 ANTXR2 TCERG1L CLSTN1 PPM1D TPD52 HTR2A QDPR LANCL1 TCEAL6 POU2F1 CNKSR3 CTTNBP2 NTNG1 AP2S1 FER SESN3 ITGB1 POSTN FGF12 PPP3CA DSEL COX6C TPM4 SULT4A1 SLC7A11 CST3 ATP6V1B2 HDAC9 SSX2IP DDA1 GHR LGI3 GABRB1 RANBP3L STK39 GREM2 NFIX PCP4 GMDS SNRK GALNT14 DAB2IP PTCHD1 CKB PGRMC1 KIAA0513 DENND5B FOXN3 SLC6A6 OSBPL3 GARNL3 PPP1R14A GPX4 BOC FSHR RBMS1 PRKCE CADM3 NHP2 TBC1D1 RPN1 OPCML MAN1A1 CACNA1C LUC7L GNAS ANK3 TTN UBL5 SNRPD2 ITGB8 RPS15 CTNND2 SORT1 THSD7A APMAP SNTG1 UST ATP6V1A APP OTUB1 FLNB MEGF9 STRBP ATP11C SNCA PRB2 ATP11A GABRB2 SEMA6D CCDC148 MEIS3 PSD3 TTC39C BMAL2 SNX25 ARHGEF3 CABP1 KIT PCDH11X ATOSA SLC16A7 TENT2 CAMKV MAPK4 TCEAL2 CCNI ARHGAP32 MMP16 CNR1 RHOBTB1 CORO2B COX4I1 LGALS1 PCSK2 AKAP6 PRKCH SAP18 DNAJC6 MAP2K2 SLC22A15 AHI1 ANO3 PRSS23 PCNX1 SRGAP2B AGFG1 RAB11B MGLL SCN9A NPTXR NDRG4 ROGDI TLE1 MTMR1 SLC24A3 RHBDD2 CACNA2D1 ERGIC1 PKIB DPYS NLGN4Y TESC CAPZA1 NTM NETO2 PDE7A INA PDE2A HS3ST5 PJA2 INO80D MAP7 TRIM2 LRRC4C AGBL4 RTTN SYT11 JAM3 KAZN MAG ZNF664-RFLNA SIN3B ATP5F1B NREP ADAMTS2 LRCH1 PTPRZ1 CDH11 CDIP1 PODXL2 IGSF3 PPA1 GYG1 CTDSPL TMSB4X ANKRD24 RHEB INSYN2A WWC1 RIT2 CLMP MDH2 SLIT2 LAMTOR5 ETV1 DOCK4 ARHGAP10 KCNH8 ZFPM2 POLR2E ABHD3 NCKAP5 ADAMTS18 KIFC3 LHFPL6 GUK1 PHIP SLC17A7 CEMIP2 UBASH3B CD36 TMBIM6 EDA YWHAG DOCK10 GABRA5 YWHAH PHF21B TCEAL7 CALM3 ARMC8 GABRG1 PPARG DHCR24 MYO18B ARHGDIA SLC2A13 CAPZA2 B2M SAMD5 AEBP2 PLCB4 DNAH9 FOCAD CUTA ADGRB2 RAB6B POMP PAPSS1 BCAP29 THOC3 RASAL1 GABBR2 LDLRAD4 RALGPS2 CNTN4 HTR2C DCTN2 CNGB1 CDK14 ATP8A1 ADCY3 FBXO2 SMC5 GABRG3 FNDC5 CTNNA2 SEC14L5 PDK3 KIAA0825 HK1 C16orf95 RASGEF1B PRKAG2 PCDH10 MTUS1 ZBTB46 SPOCK3 ANKS1A IGSF21 UNC5C DPP10 S100B CAMK2A RFLNA CHRD PFKM LAMTOR1 ASIC4 STUM DISC1 WSCD2 GREB1 KDM4C PEX5L RYBP MYO1D YWHAE PCDH15 COX7B PRKCZ SLC6A11 PLLP EML4 REEP5 ATP1B1 MAST3 KCNT2 ITGA6 BICD1 TAFA5 NLRP1 TYRO3 SLC6A1 HS3ST4 PSMD12 SEMA5B TUBB ACSS3 SNCG CNTNAP4 FRMD5 IFI16 NICOL1 RPLP1 ANK1 KIAA1549L NDUFB10 EPS15 GSR MRFAP1 STMN1 SRRM3 CDC40 SBDS CACNA1D DHX57 ATP2B1 LIMCH1 RNF144A ARHGAP6 CANX LONRF1 PSD SLCO3A1 KBTBD6 BTG1 HNRNPU RHBDL3 GOLGA8B NEK11 DLGAP2 TRPC6 KCNN3 PMEPA1 MRTFA PELI2 GRK3 IGSF11 ZFHX3 PAN3 NIPBL ITPR2 GSG1L MINAR1 PITHD1 KIAA2012 CACNG4 SLC25A3 MARCHF3 DKK3 PSMB3 SQSTM1 PTPRR COL24A1 BMP6 ZBTB7C GSN VDAC1 PCBD1 BRK1 SRP9 TMEM232 CNTN1 UHMK1 C8orf34 ERC1 PLCXD3 ISCU PGK1 CDH18 PRR16 AP2M1 LTBP1 COBL OPA3 ADAMTS16 DIAPH2 ALDH2 TM2D3 ZNF423 NRCAM GABRB3 GRIA1 PTPRN PDE7B CUX2 SORCS1 CAMK2N2 SSBP3 DNAJC12 CYFIP2 SLC16A10 SON CBLN2 POLB XKR4 COXFA4 SNAP25 TBC1D4 ACTN2 TTC28 YWHAZ GPX3 SLC25A4 NDUFS3 HOMER1 KCND3 CSRP1 RNH1 AP2A1 APOO RUNX2 SORCS3 DIRAS2 ARHGAP26 UQCRFS1 DLGAP3 KCNN2 GALNT17 CDC37 DLG4 SLC24A2 KLC1 GRIP1 MYO3A CASQ2 MSI2 CCNH ATP6V1H LIPA NRG3 DMXL2 ABHD2 PPIA GAD1 AURKAIP1 PEG10 NDUFAF3 CA4 PSAP YWHAQ MEAF6 PTPRT EIF4A2 GRID2IP TMEM160 CIRBP ANKRD33B SYT17 PHLPP1 ZNF608 SCLT1 PTCHD4 PCCA GRIK5 EIF1AX NAA38 AKAP12 PTK2B TUBB2A USP3 FBXL7 CCT7 STK10 PDIA3 TKT GLRA2 TNR MAP2K4 VXN UBTD2 EML6 ZNF804B PLD3 SLC9A6 SYP ZBED5 SRGAP3 PEA15 ZDHHC23 TRPC4 ATP1B2 ZNF189 FNDC3B ST7 RNF115 EIF5A CCAR1 AGBL1 RASGRF2 PARD3B VWC2 TLL1 LINC02210-CRHR1 NENF TENM2 NEGR1 SMDT1 NTRK3 CADPS2 CDKL5 MYL12B BASP1 ABI1 GLDN FGF5 MTCL2 LUC7L3 EPHA4 PTPRO SLC22A3 CACNG8 AKT3 ACTR1A TRPC5 DAAM2 MDGA1 STXBP6 SNTG2 EPB41L4A UBAP2 FAM184A HMGCS1 DCLK2 APOD CYP7B1 ANKRD30BL PTGFR SETD3 RYR2 ABCA10 ASPNAT TMEM163 ADGRL2 FAM107A ABTB3 FUT8 NR2F1 SUB1 SRP14 SRRM4 COX5A RNF150 TMED2 RASD2 FGFR1 RAB37 MYRIP SULF2 CISD1 ATP2C1 SSBP2 ARLN MMP24 ASIC2 CADPS ZNF365 RUNX1T1 EIF5 SCN2A HLCS LRRC7 NDUFB2 CYB5R3 NRP1 MYO5B TNPO1 CD63 CPNE9 MTA3 EXTL3 NWD2 GHITM PCSK5 CLMN NDST4 SH3KBP1 LPGAT1 LHFPL3 KIF5A PUS1 RIN1 EXPH5 FRYL KIF5C PDE3B CHKA KCNMB4 PFN1 MAGED2 DEPTOR ENOX1 FANCC ACLY TRPC7 CNTN2 SH3GL3 SLC1A1 COX5B MTMR12 CA10 C1orf21 GLS SCG2 GRIN1 LPP NKAIN2 MAGI2 KIF13A HTRA1 SLC4A7 PAIP2 MFHAS1 IGSF8 RIMS2 NAALAD2 SYT7 DNM3 PAFAH1B2 MCF2L DCAF6 CEND1 DMBX1 MAST4 RERG UQCRB TIMM17A ZDHHC2 PCNT SOX5 CHD7 MAOB CALY CELF2 NT5DC3 VAV3 KCNB2 SPHKAP ZNRF3 PHYHIPL ACTN1 IL1RAP LINGO2 RAB3A GDI2 KCNH7 PRKCG HRK ASAH1 B3GLCT NYAP2 SHISAL1 ST6GALNAC5 N4BP2 MTCH1 SMYD3 SCD EPB41 SYNPO PNPLA7 TIMM23B GRIN2B FUT9 NPTN LRRN1 PRLR RORB DIP2B UBE2N PLCB1 EIF3K SIPA1L1 NELL2 PUF60 RFX3 C10orf90 RAVER2 TTC3 MOAP1 ATP6AP2 DGKH PLA2R1 GPR137C EMC7 INSYN2B ELL PSMC4 TSPYL1 OR3A2 RAB40C AGAP1 ADGRB3 NCAM2 PRELID1 RAPGEFL1 PTGR1 MAP3K20 SLC8A2 EML5 TALDO1 GNG12 CCDC184 PSMD8 NCDN ELMO2 RAP1GDS1 MAP9 PXK PGAM1 EPHA6 ULK4 PRDX6 ATP2A2 RNLS ASPH TMEM151A MYO3B VBP1 HMOX2 PLAGL1 OGA MAGI3 SYNPO2 OTUD7A LRRC39 ATP6V1F BEX5 CRTC1 SCAMP5 GRM7 STX1A GRM5 PDLIM5 SCHIP1 NCALD TRMT9B IL16 ATP10A SH3PXD2A SLCO1A2 SHPRH DDAH1 MAMLD1 CTSB WASF1 RSPO2 IQCJ-SCHIP1 FMN2 SEL1L3 EIF3I ARPC5L PLEKHG4B SEC62 EPB41L2 LIMA1 HNRNPDL ATP6V0E2 KCTD16 FAM81A CEP70 PRSS12 SRSF2 TTC12 SYT9 PTPRD AHCYL2 GRID1 ST8SIA3 STXBP1 PRAG1 PDE3A SPOCK1 TUBA1A CACNG5 MBNL2 GALNT13 ADAMTSL1 AMOTL1 MGAT5B TRPC3 CCNJL MAP1LC3A ARAP2 ZFYVE28 CCSAP UBE2E3 NDUFA5 PXN SLC4A8 CDH4 HDDC2 DDX5 SKP1 UQCRHL NPHP4 ERC2 ST6GAL2 NDUFA2 EFNA5 NEFL SNX7 UNC13A COPE PCLO RFK NECTIN3
